Source: Rummagene, which extracts columns of genes from supplementary tables. Genes are given as human symbols even where the study used another organism, and not in the table's order.

Genes (16): DAG1, EFNA1, AXL, CLU, ADGRG6, HLA-A, COL12A1, FGFR4, ITGB1, CST6, PODXL, COL18A1, CST3, HSPG2, CD9, MCAM
Column: 41598_2021_Article_96635.nxml--Gene_name
Caption: next performed a comparative analysis on the two proteomes, secretome and plasma proteome. The HCT**1**  List of the 16 proteins that show decreased secretion by MMP2 KD in CRC cells and increased levels in the plasmas of CRC patients during disease progression from stage I to IIp-valueCRC IIIITGB1CD9GPR126EFNA1CST6AXLFGFR4MCAMDAG1HSPG2HLA-ACST3COL18A1PODXLCLUCOL12A1

Paper: PMC8385024
